Paper: PMC11799589
Gene lists read by software from the paper's tables and supplementary files (Rummagene). Names were converted to human gene symbols, whatever the organism studied; row order is not kept.

Column: CTS-18-e70138-s001.xlsx-Table_S1-Suppl_table_S1_PGx_markers_for_which_there_is_at_least_one_variant_in_PharmGKB_with_clinical_evidence_level_of_class_1A_or_1B
Genes (24): ABCG2, CFTR, CYP2A6, CYP2B6, CYP2C19, CYP2C9, CYP2D6, CYP3A4, CYP3A5, CYP4F2, DPYD, EGFR, F5, G6PD, HLA-A, HLA-B, MT-ND1, NAT2, NR4A2, NUDT15, SLCO1B1, TPMT, UGT1A1, VKORC1
